Paper: PMC12823724
Gene lists read by software from the paper's tables and supplementary files (Rummagene). Names were converted to human gene symbols, whatever the organism studied; row order is not kept.

Column: 10753_2025_Article_2361.nxml-Table_1-Name
Genes (5): FTH1 GAPDH GPX4 IL6 NCOA4
